Source: Rummagene, which extracts columns of genes from supplementary tables. Genes are given as human symbols even where the study used another organism, and not in the table's order.

Genes (15): HOXA1, HOXA2, HOXA3, HOXA5, HOXA7, HOXA9, HOXB1, HOXB2, HOXB3, HOXB5, HOXB6, HOXB7, HOXB8, MEIS1, PBX3
Column: 41467_2025_66577_MOESM1_ESM.pdf-0-Node_1

Genes (12): HOXA1, HOXA2, HOXA3, HOXA5, HOXA7, HOXA9, HOXB3, HOXB5, HOXB6, HOXB7, HOXB8, PBX3
Column: 41467_2025_66577_MOESM1_ESM.pdf-0-Node_2

Genes (37): ATF4, CEBPA, DLX3, DLX4, DMRTC2, ERG, FOXI1, HEYL, HOXA2, HOXA3, HOXA5, HOXA7, HOXA9, HOXB3, HOXB7, HOXB8, IRX1, IRX5, JDP2, LMX1B, MAFA, MAX, MEF2A, MEIS1, MEIS2, MLXIPL, NR6A1, PBX1, PBX3, PLAGL1, POU4F1, RARA, RUNX3, SIX3, SPI1, SREBF1, STAT5B
Column: 41467_2025_66577_MOESM1_ESM.pdf-0-Regulatory_Node

Genes (39): AIRE, AR, ARID2, ARNT, ARNT2, ATF2, CEBPA, CREM, DLX6, E2F3, EGR2, EGR3, ELF1, ESR1, FOS, FOXP2, GATA1, GFI1B, GMEB1, HOMEZ, JUN, KDM2B, LEF1, LMO2, LMX1B, MAFG, MEIS1, MEIS3, MITF, MYOD1, NANOG, NPAS2, NR1H2, PITX2, SIX3, SMAD4, TP53, WT1, ZNF423
Column: 41467_2025_66577_MOESM1_ESM.pdf-1-Node_1

Genes (46): ATF2, CDX1, CEBPB, CREB3, CREB3L2, EBF1, ELK1, EPAS1, ERG, ESRRA, FEV, GBX1, GMEB1, GMEB2, HAND2, HMBOX1, HMG20B, HOXB13, HOXB2, IKZF1, IRF5, LHX3, NFATC2, NFE2, NHLH1, NR2C2, NR4A3, PAX3, PBX1, PBX3, RORA, RREB1, RXRB, SMAD5, SMARCC2, SOX12, SP4, TAL1, TCF12, TET1, TFDP1, TOPORS, XBP1, ZNF232, ZNF740, ZNF784
Column: 41467_2025_66577_MOESM1_ESM.pdf-1-Node_2

Genes (47): ARX, BCL6, BPTF, CEBPE, CEBPG, CUX1, DDIT3, DLX3, DPRX, DRGX, FOSB, FOXO1, GABPA, GFI1, HEY2, HOXA9, HOXB6, HOXD8, IRF6, IRX5, KDM2B, LMO2, MAFG, MBD2, MLXIPL, MSX2, MZF1, NKX2-3, NOBOX, POU3F2, PPARD, PURA, REST, RFX1, RORA, SMARCC1, STAT5B, TBX19, TBX3, TBX5, TEAD1, TOPORS, VDR, ZEB1, ZIC4, ZNF32, ZSCAN16
Column: 41467_2025_66577_MOESM1_ESM.pdf-1-Reg_Node

Paper: PMC12748795
